Paper: PMC11520101
Source: Rummagene, which extracts columns of genes from supplementary tables. Genes are given as human symbols even where the study used another organism, and not in the table's order.

Column: TEMI_A_2417868_SM7365.xlsx-Caco-2_MS_analysis_filtered-Unnamed_1
Genes (803): AACS, ABCE1, ABCF1, ABCF2, ABRAXAS2, ACACA, ACBD3, ACHE, ACLY, ACO1, ACOT7, ACTBL2, ACTR5, ADH5, ADK, ADO, ADRM1, ADSL, ADSS2, AGL, AHCY, AIMP2, AKAP10, AKR7A2, ALDH16A1, ALDH1B1, ALDH7A1, ANAPC7, ANKRD24, ANLN, ANXA13, AP1M2, AP2M1, APOBEC3C, AQR, ARAP1, ARF4, ARFGEF1, ARFGEF2, ARFIP1, ARL1, ASNS, ASPH, ATIC, ATP2C1, ATP5F1A, ATP5F1B, ATP8A1, ATXN2L, AURKA, B4GALNT2, B4GALT4, B4GAT1, BABAM2, BANF1, BCAT1, BCL2L1, BET1L, BPNT2, BRCC3, BTAF1, BUB3, BYSL, BZW2, C1GALT1, C1GALT1C1, CAD, CALCOCO2, CAPG, CAPRIN1, CARM1, CBR1, CBX5, CCAR2, CCT2, CCT3, CCT4, CCT5, CCT6A, CCT8, CD14, CD55, CD59, CDK1, CDK9, CDV3, CELF1, CERT1, CHAF1B, CHST13, CIRBP, CLCN5, CLNS1A, CLTA, CLTB, CLTC, CLUH, CMAS, CNBP, CNOT9, COCH, COG1, COG2, COG4, COG6, COLGALT1, COPA, COPB2, COPE, COPG1, COPS3, CPSF1, CRTAP, CRYBG2, CSDE1, CSE1L, CSK, CSNK2B, CTBP1, CTNNBL1, CTPS1, CTSB, CTSC, CTSZ, CUL2, CUL4A, CUL4B, CUL5, CYBA, DARS1, DCTN1, DCUN1D3, DDX1, DDX17, DDX19B, DDX21, DDX39B, DDX3X, DDX5, DDX6, DERA, DHFR, DHX15, DHX36, DHX9, DIS3, DNAJA1, DNAJC13, DNM1L, DNM2, DPP9, DPYSL5, DRG1, DYNC1H1, DYNLL1, DYNLL2, DYNLRB1, ECI1, EDC4, EEA1, EEF1B2, EEF1D, EEF1E1, EEF1G, EEF2, EIF1AX, EIF2AK2, EIF2B1, EIF2B2, EIF2B4, EIF2B5, EIF2S1, EIF2S2, EIF2S3, EIF3A, EIF3B, EIF3C, EIF3D, EIF3E, EIF3F, EIF3G, EIF3H, EIF3I, EIF3K, EIF3L, EIF3M, EIF4A1, EIF4A2, EIF4A3, EIF4G1, EIF4H, EIF5, ELAVL1, ELP1, ELP3, EML4, EPPK1, EPRS1, ERGIC1, ERGIC2, ERGIC3, ERP29, ESD, ESRP1, ETF1, ETFA, EXOSC1, FAM120A, FAM20B, FAM3C, FARSA, FARSB, FASN, FAU, FBL, FBLL1, FBXO2, FKBP1A, FKBP4, FN3KRP, FNBP1L, FNTB, FUBP3, FUCA2, FXR1, G3BP1, G3BP2, GALK1, GALNT1, GALNT10, GALNT2, GALNT3, GALNT6, GARS1, GART, GBF1, GCNT2, GEMIN5, GET3, GGA3, GINS1, GINS3, GLA, GLB1, GLB1L2, GLDC, GLT8D1, GMDS, GMPPB, GMPS, GNB1L, GNPNAT1, GOLGA2, GOLGA3, GOLGB1, GOLIM4, GOLM1, GOLM2, GORASP2, GOSR1, GOSR2, GPR107, GRK2, GRWD1, GSK3A, GSPT1, GTF2I, GXYLT1, H1-3, H1-5, H2AC20, H2AC21, H2AX, H2AZ2, H3-7, HACD3, HAT1, HDAC2, HDGF, HDLBP, HELLS, HIF1AN, HMGA1, HNRNPA0, HNRNPA1, HNRNPA2B1, HNRNPA3, HNRNPD, HNRNPDL, HNRNPF, HNRNPH1, HNRNPK, HNRNPL, HNRNPM, HNRNPU, HP1BP3, HS2ST1, HS6ST2, HSP90B1, HSPA14, HUWE1, IARS1, IGF2BP1, IGF2BP2, IGF2BP3, IGSF8, IL6ST, ILF2, ILF3, IMPDH1, IMPDH2, IPO11, IPO4, IPO7, ITIH2, JTB, KALRN, KARS1, KDELR2, KDM1A, KEAP1, KHDRBS1, KHSRP, KIF11, KLC2, KNTC1, KPNA1, KRT18, LACTB2, LANCL1, LARP1, LARP1B, LARP4, LIPG, LMAN1, LMAN2, LMAN2L, LRPPRC, LRRC47, LSM12, LSM14A, LYPLA1, LYPLA2, MACROH2A1, MAN1A1, MAN1B1, MAN2A1, MANEAL, MAP2K2, MAP4K5, MAPK1, MAPK13, MAPK3, MARS1, MAT2A, MB21D2, MBTPS1, MCM2, MCM3, MCM4, MCM5, MCM6, MEMO1, METTL1, MFAP2, MFAP3, MGAT1, MGAT2, MGMT, MIF, MLEC, MMS19, MON2, MOV10, MPST, MRE11, MRI1, MRPS23, MSH2, MSH6, MSI2, MTA2, MTA3, MTHFD1, MTM1, MTMR2, MYADM, MYCBP, NAA10, NAA15, NAA50, NADSYN1, NAE1, NAGK, NANS, NAP1L1, NAP1L4, NAPRT, NARS1, NBEAL1, NCAPD2, NDST1, NFKB1, NIBAN3, NIPSNAP2, NIT1, NIT2, NLE1, NMD3, NMT1, NOC4L, NOL6, NOMO2, NONO, NOP2, NOP56, NOS1AP, NPLOC4, NRDC, NSF, NT5C2, NTPCR, NUDCD1, NUDT21, NUP205, NUP37, NUP43, OGT, OLA1, ORC4, OSBP, OSBP2, OTUB1, P4HB, PA2G4, PAAF1, PABPC1, PABPC4, PABPN1, PAF1, PAFAH1B1, PANK4, PAPSS1, PARP1, PBDC1, PCBP1, PCBP2, PCID2, PCYT2, PDCD2L, PDIA6, PDLIM7, PDS5B, PDXDC1, PDXK, PEG10, PFAS, PFKFB2, PFKL, PFKM, PFKP, PGAM5, PIK3C2A, PIP4K2A, PKM, PLK1, PNPT1, POLR2A, POLR2B, PPAT, PPID, PPM1B, PPM1H, PPP1CA, PPP1CB, PPP1CC, PPP2CA, PPP2R2A, PPP2R5C, PPP2R5D, PPP4C, PPP4R1, PPWD1, PRCP, PRDX4, PREP, PRIM1, PRKAA1, PRKDC, PRMT1, PRMT5, PRNP, PRPF4, PRPS2, PRSS23, PSMC1, PSMC2, PSMC3, PSMC4, PSMC5, PSMC6, PSMD1, PSMD11, PSMD12, PSMD13, PSMD14, PSMD2, PSMD3, PSMD5, PSMD6, PSMD7, PSMD8, PSME3, PSME4, PSMF1, PSMG1, PSMG2, PTBP1, PTBP3, PTPN14, PTRHD1, PURA, PURB, PWP1, PYCR3, PYGB, PYGL, PYM1, QARS1, QNG1, QSOX2, RAB18, RAB2A, RAB2B, RAB33B, RAB3GAP2, RAB43, RAB4B, RAB6A, RABL3, RABL6, RACK1, RAD50, RAN, RANGAP1, RARS1, RBBP4, RBBP7, RBM3, RBM39, RBM4, RBM47, RCC1, RCC2, RECQL, REEP5, RER1, RFC5, RGPD3, RIOX2, RNPEP, RPA1, RPA2, RPL10, RPL10A, RPL11, RPL12, RPL13, RPL13A, RPL14, RPL15, RPL17, RPL18, RPL18A, RPL21, RPL22, RPL23, RPL23A, RPL24, RPL26, RPL27A, RPL28, RPL3, RPL30, RPL32, RPL34, RPL35, RPL35A, RPL36, RPL37A, RPL4, RPL5, RPL6, RPL7, RPL7A, RPL8, RPLP0, RPLP2, RPS10, RPS11, RPS12, RPS13, RPS14, RPS15A, RPS16, RPS17, RPS18, RPS19, RPS2, RPS20, RPS21, RPS23, RPS24, RPS25, RPS26, RPS27, RPS29, RPS3, RPS3A, RPS4X, RPS5, RPS6, RPS6KA3, RPS7, RPS8, RPS9, RPSA, RRBP1, RRM1, RSL1D1, RTCB, RTRAF, RUVBL1, RUVBL2, SAMHD1, SARS1, SCFD1, SCYL1, SEC13, SEC22B, SEC23IP, SEC24A, SEC24B, SEC24C, SEC31A, SEC61A1, SEPHS1, SERPINH1, SF3A3, SF3B1, SF3B5, SFPQ, SFT2D3, SHMT1, SHMT2, SLC2A8, SLC35B2, SLC39A3, SLC5A3, SLC7A2, SLC7A7, SMARCC2, SMC1A, SMC2, SMC4, SND1, SNRNP200, SNRPB, SNRPD1, SNRPG, SNX1, SPATS2L, SPRYD7, SRA1, SRM, SRP72, SRP9, SRPK1, SRRT, SRSF3, SSB, SSRP1, ST3GAL2, STAT1, STAT3, STAU1, STEAP3, STRAP, SULT1A4, SUPT16H, SUPT5H, SURF4, SYNCRIP, SYNE1, SYNGR2, TARS1, TATDN1, TBK1, TCP1, TELO2, THEM6, TIAL1, TM9SF1, TM9SF2, TM9SF3, TM9SF4, TMED10, TMED2, TMED7, TMEM165, TMEM179B, TMEM192, TMEM230, TMEM87A, TMEM97, TNPO1, TNPO3, TOMM22, TPP2, TPR, TPT1, TRAF2, TRIM25, TRIM28, TRMT112, TRMT6, TRMT61A, TSKU, TSLIG3A, TSLIG3B, TSPAN4, TSR1, TTLL12, TUBA1A, TUBAL3, TUBB, TUBB1, TUBB2A, TUBB2B, TUBB3, TUBB4B, TUBG1, TXNDC9, U2AF1, UBA1, UBA2, UBA5, UBA6, UBAP2L, UBE2G2, UBE2M, UBE2O, UBE2Z, UBE3C, UBQLN2, UBR4, UBXN1, UCK2, UGDH, ULBP2, ULBP3, UMPS, UPF1, UROD, USO1, USP10, USP24, USP39, USP9X, UXS1, VAMP5, VANGL1, VARS1, VMA21, VPS16, VPS29, VPS53, VTN, WDFY1, WDR12, WDR26, WDR45B, WDR77, WDR82, WRNIP1, XPO4, XPO5, XPO7, XRCC5, XRCC6, XRN2, XXYLT1, XYLB, YARS1, YBX1, YBX2, YBX3, YIPF4, YTHDF1, ZC3HAV1, ZC3HAV1L, ZFPL1, ZPR1
